Paper: PMC8455368
Gene lists read by software from the paper's tables and supplementary files (Rummagene). Names were converted to human gene symbols, whatever the organism studied; row order is not kept.

Column: main.nxml--Symbol
Caption: (SAA1), which were upregulated 3.9- to 5.3-fold in UC patients compared with control subjects (**Table 3**)  Top Upregulated AMP GenesRETNDEFB4ASAA1CXCL3CXCL1DEFA3REG3ASAA2TFF2TFF1SEMG1HAMPCCL20CXCL11CTSLCAMPCTSECCL17CXCL9
Genes (19): CAMP, CCL17, CCL20, CTSE, CTSL, CXCL1, CXCL11, CXCL3, CXCL9, DEFA3, DEFB4A, HAMP, REG3A, RETN, SAA1, SAA2, SEMG1, TFF1, TFF2
